Paper: PMC10040131
Source: Rummagene, which extracts columns of genes from supplementary tables. Genes are given as human symbols even where the study used another organism, and not in the table's order.

Column: 12967_2023_4031_MOESM2_ESM.doc-0-Target_Gene_Name
Caption: S1A. The siRNA sequences targeting each PHF family member were listed in Additional file **2**  Additional file 2: Table S1. Summary of siRNA sequences that target each PHF family member
Genes (13): PHF11, PHF6, PHF2, PHF3, JADE3, PHF8, PHF1, PHF13, PHF14, PHF12, PHF19, PHF7, PHF10
